Paper: PMC8437297
Source: Rummagene, which extracts columns of genes from supplementary tables. Genes are given as human symbols even where the study used another organism, and not in the table's order.

Column: pgen.1009713.s053.xlsx-S20_Table-S20_Table_-_Potential_drug_targets_mapped_to_multi-trait_profiles_for_the_Metabolism_Immunity_Cardiovascular_phenotype_set
Caption: **S20 Table**  Potential drug targets mapped to multi-trait profiles for the Metabolism, Immunity, Cardiovascular phenotype set.(XLSX)  Click here for additional data file
Genes (992): ABCA1 ABCB11 ABCB4 ABCB8 ABCC3 ABCG1 ACHE ACP2 ACP5 ACVR1 ADAM28 ADAM9 ADAMTS1 ADAMTS13 ADAMTS7 ADAMTS8 ADAMTSL3 ADAMTSL4 ADCY5 ADGRE5 ADK ADM ADORA1 ADORA2A ADRA1A ADRB2 AKR1B1 AKR1C3 AKT3 ALCAM ALDH1A1 ALDH1A2 ALDH2 ALDH5A1 ALDH7A1 ALOX12 ALOX15 ALOX5 ALPL AMD1 ANG ANGPTL3 ANGPTL4 ANKK1 ANTXR2 ANXA1 ANXA2 AOC1 APH1A APOA1 APOA4 APOA5 APOB APOBEC3A APOC1 APOC2 APOC3 APOE ARNT ARTN ASGR1 ASPN ATG4C ATIC ATP1B2 ATP2A1 ATP2B4 ATP7B ATRAID AXIN2 BAMBI BCAM BCAT1 BCL2 BCL2L2 BGLAP BIRC2 BLK BMP2K BMP3 BMP6 BMP8A BMPR2 BMX BPI BRCA1 BTLA BTN1A1 BTN3A1 BTN3A2 BTN3A3 C1QB C4BPA C5 C7 CA11 CA14 CA2 CA4 CA6 CACNA1A CACNA1C CACNA1D CACNA1E CACNA1I CACNA1S CACNA2D2 CACNB1 CACNB2 CACNB3 CAD CAMK2A CAMK2B CAMK2D CAMK2G CAMK4 CAMKV CAPNS1 CARM1 CASP1 CASQ2 CATSPER2 CBLIF CCL1 CCL11 CCL13 CCL19 CCL2 CCL21 CCL7 CCL8 CCN3 CCND2 CCNE2 CCR1 CCR2 CCR3 CCR5 CCR6 CCRL2 CD14 CD151 CD164 CD19 CD22 CD244 CD248 CD27 CD274 CD28 CD300A CD300LB CD300LG CD34 CD38 CD40 CD46 CD53 CD55 CD58 CD6 CD68 CD69 CD7 CD72 CD74 CD79A CD79B CD83 CD8A CD93 CD96 CD99 CDC25C CDC42 CDH1 CDH13 CDK11A CDK12 CDK19 CDK20 CDK5R1 CDK6 CDKN1A CEACAM1 CEACAM16 CELSR2 CELSR3 CES3 CES4A CETP CFH CFI CGA CHADL CHI3L1 CHRM4 CHRNA10 CHRNA2 CHRNA3 CHRNA5 CHRNB1 CHRNB4 CHST10 CHST12 CHST8 CHSY1 CHUK CILP2 CLK2 CLU CNTN4 CNTNAP3 COCH COL10A1 COL17A1 COL19A1 COL4A1 COL4A2 COL7A1 COLEC10 COLQ CPA5 CR1 CR1L CR2 CRB1 CRHR1 CRISPLD2 CRY2 CSF2 CSF3 CST6 CST7 CTLA4 CTRL CTSA CTSB CTSF CTSG CTSH CTSK CTSS CTSW CX3CR1 CXCL10 CXCL12 CXCL5 CXCL8 CXCL9 CXCR1 CXCR2 CXCR5 CYB5R3 CYP17A1 CYP1B1 CYP20A1 CYP26A1 CYP26C1 CYP27A1 CYP2D6 CYP2S1 CYP2W1 CYP46A1 CYP4F22 CYP4F3 CYP7A1 DAG1 DAGLA DCLK3 DCPS DDO DHH DHODH DHRS13 DHRS3 DHRS4 DHRS9 DLD DNMT3A DPEP2 DPEP3 DPP4 DPYD DRD2 DUSP3 DYRK1B EBPL ECM1 ECM2 EDN3 EDNRA EFEMP2 EFL1 EFNA1 EFNA4 EFNA5 EFTUD2 EGF EIF4A1 ELOVL3 EMILIN3 ENPEP EP300 EPDR1 EPHA1 EPHA10 EPHA3 EPHA4 EPHB4 EPHX1 EPHX2 EPO ERBB2 ERBB4 ERN2 ERP29 ESAM ESR1 ESR2 F12 F13A1 F2 F5 FAM3C FBLN5 FBLN7 FBP1 FCER2 FCGR1A FCGR2A FCGR2B FCGR3A FCGR3B FCRL1 FCRL5 FCRLA FDFT1 FDPS FEN1 FES FGF17 FGF21 FGF5 FGF8 FGL1 FGR FKBP10 FKBP11 FKBP6 FKBP7 FKBP8 FLRT2 FMO1 FN1 FNTB FOLH1 FOS FRK FURIN FYN FZD9 GABBR1 GALC GALK1 GALNT2 GBA1 GCK GDF1 GDF15 GDF7 GFER GFOD2 GFPT1 GFRA3 GGCX GGT5 GHRL GLP1R GLRA1 GNLY GPER1 GPLD1 GPR146 GPR162 GPR19 GPR25 GPR35 GPR62 GPR65 GPX1 GPX4 GPX5 GPX6 GRIN2A GRK6 GRM3 GRM5 GRN GSN GSTM1 GSTM4 GSTO1 GSTO2 GUCY1A1 GUCY1B1 GUSB GYPC GZMA GZMB GZMH GZMK H1-1 H1-2 H1-4 H1-5 H3-3B H3C12 H3C13 H3C4 H4C11 H4C3 H4C8 HAPLN3 HAPLN4 HBEGF HCAR1 HCAR3 HCK HCN3 HCN4 HCRT HDAC5 HDAC9 HFE HIPK1 HIPK2 HIPK3 HKDC1 HMGCR HMOX1 HNF4A HP HS3ST1 HSD17B1 HSD17B11 HSPD1 HSPG2 HTRA1 HYAL1 HYAL2 HYAL3 IARS1 ICAM1 ICAM2 ICAM3 ICAM4 ICOS ICOSLG IDO1 IFIT1 IFNG IFNGR2 IGF1 IGF1R IGF2R IGFBP2 IGFBP4 IK IL10 IL11RA IL12B IL12RB2 IL13 IL15RA IL18BP IL18R1 IL18RAP IL19 IL1B IL1R1 IL1R2 IL1RAP IL1RN IL2 IL20 IL20RB IL21 IL25 IL26 IL27 IL2RB IL2RG IL3 IL33 IL33R IL36R IL4 IL4R IL5 IL6R IMPDH2 INHBC INHBE INSL4 INSL6 ITGA2B ITGA4 ITGA5 ITGA9 ITGAL ITGB3 ITGB5 ITIH1 ITIH3 ITIH4 ITK ITLN1 ITPR1 ITPR2 ITPR3 JAG1 JAK2 JAM3 JAML JCHAIN JUN KARS1 KCND3 KCNH2 KCNH3 KCNH4 KCNH8 KCNJ1 KCNJ10 KCNJ13 KCNJ15 KCNJ2 KCNJ5 KCNK5 KCNMA1 KCNN2 KCNN3 KCNQ1 KDM1B KDM2A KDM4A KEAP1 KHK KISS1R KLHL12 KLHL22 KLHL3 KLHL38 KLHL5 KLHL8 KLRB1 KLRC1 KMO KYNU LACRT LACTB LAG3 LAIR1 LAMA5 LAMB1 LAMB2 LAMC1 LAMC3 LAP3 LCAT LDHB LDLR LGALS1 LGALS3BP LIF LILRA4 LILRA5 LILRB2 LILRB5 LIMK2 LIPA LIPC LIPG LMCD1 LMNA LMTK2 LMTK3 LNPEP LPA LPAR2 LPAR5 LPL LRP1 LRRC55 LRRK2 LRRN3 LTB4R LTBP3 LTF LY9 LYG1 LYZ MAP3K1 MAP3K11 MAP3K8 MAP4K1 MAPK10 MAPK14 MAPK3 MAPKAPK3 MAPKAPK5 MAPT MARK3 MARK4 MARS1 MAS1 MAS1L MAST2 MAT1A MCHR1 MCL1 MCOLN3 MDK MDM2 ME1 MFGE8 MGLL MIP MLKL MLN MLX MME MMP13 MMP24 MMP9 MMRN1 MPZ MS4A1 MST1 MST1R MTAP MTNR1B MUC1 MUC3A MYH6 MYH7 MYLK NAGA NAGLU NAT1 NAT2 NCAM1 NCAN NDFIP1 NECTIN2 NEGR1 NEK4 NELL2 NENF NFKB1 NFKBIA NISCH NLGN2 NMB NMT1 NMUR2 NOD2 NOS3 NOTCH1 NPC1L1 NR0B2 NR1D2 NR1H3 NR3C1 NR3C2 NR4A2 NR5A2 NRBP1 NRG1 NT5E NUAK1 OAS1 OBP2B OBSCN ODC1 OGA OGN OLFML3 OMD OPRL1 OR11A1 OR14J1 OR2H1 OR2H2 OR4A16 OR5AS1 OR8H3 OSM OXER1 OXTR P2RX3 P2RY12 P2RY13 P2RY14 P4HA1 P4HTM PARM1 PARP1 PARP2 PARP3 PASK PCDHA2 PCOLCE PCSK6 PCSK7 PCSK9 PDCD1LG2 PDE1B PDE4A PDE4B PDE5A PDE7B PDGFB PDGFC PDGFD PEAK1 PF4V1 PGD PGLYRP1 PGLYRP2 PHOSPHO1 PI16 PI3 PIK3C2B PIK3CB PIK3R1 PIM3 PIN1 PIP5K1A PKD2L1 PKD2L2 PKLR PKN2 PLA2G15 PLA2G2E PLAU PLBD1 PLD1 PLG PLGLB1 PLSCR3 PLTP PLXNB1 PMP22 PNMT PNOC POLB PPARD PPARG PPBP PPIA PPIL1 PPIL2 PPIL3 PRF1 PRG2 PRKAA1 PRKCA PRKCB PRKCD PRKDC PROC PROK2 PROS1 PRSS33 PSEN1 PSKH1 PSMA4 PSMA5 PSMA6 PSMB10 PSMG3 PTGDS PTGER4 PTGFRN PTGS1 PTGS2 PTK2 PTK2B PTN PTPN11 PTPN2 PTPN22 PTPRF PTPRJ PVR QPCT QSOX2 RAF1 RAMP2 RAMP3 RARG RBBP9 RCE1 RELA REV3L RHCE RHD RIPK2 RNASET2 RORA RORC RPS6KA1 RPS6KA2 RPS6KA5 RPS6KB2 RRM2 RSPO3 S100B S1PR5 SBK1 SCARB1 SCD SCGB1D2 SCGN SCN10A SCN2B SCUBE2 SCUBE3 SDC2 SECTM1 SELE SELENOS SELL SELP SELPLG SEMA3F SEMA3G SERPINE2 SERPINF1 SERPING1 SEZ6L2 SFN SFRP4 SFTPD SGK1 SHBG SIAE SIDT2 SIGLEC6 SIK3 SIRPG SIRT1 SLC12A3 SLC12A4 SLC12A5 SLC12A6 SLC12A9 SLC19A1 SLC22A1 SLC22A10 SLC22A16 SLC22A17 SLC22A2 SLC22A24 SLC22A25 SLC22A3 SLC22A4 SLC22A5 SLC22A8 SLC22A9 SLC28A1 SLC29A1 SLC29A2 SLC2A4 SLC40A1 SLC5A3 SLC5A6 SLC6A13 SLC6A7 SLC7A8 SLIT3 SLK SLPI SMAD3 SMPDL3A SOST SPARC SPINT1 SPN SPOCK1 SQLE SRC SREBF2 SRPK1 SRPK2 SSR1 ST3GAL3 ST3GAL4 STAT1 STAT3 STAT5A STAT6 STK39 SULT1A1 SULT1A2 SULT1A3 SV2A TAOK2 TAPBPL TBXAS1 TCN1 TFPI2 TGFBR3 TGM2 TGM3 THBS3 THRA THRB TIMP4 TKT TLN1 TLR5 TLR6 TLR9 TM4SF1 TMED1 TNC TNFRSF11B TNFRSF12A TNFRSF13B TNFRSF13C TNFRSF14 TNFRSF17 TNFRSF25 TNFRSF6B TNFRSF9 TNFSF11 TNFSF12 TNFSF13 TNFSF13B TNFSF15 TNFSF4 TNFSF8 TNIK TNKS TNNC1 TNR TOP1 TPMT TREM1 TRPC1 TSLP TSSK6 TTN TUBA1A TUBA1B TUBA1C TUBA8 TUBB6 TUBG1 TUBG2 TXK TXNDC12 TYK2 UCN UCN2 ULBP2 ULK1 UPP1 UTS2 VAMP1 VAMP8 VCAN VCL VIM VKORC1L1 VRK2 VSIG2 VWF WEE1 WNK4 WNT1 WNT10B WNT16 WNT2B WNT3 WNT5B WNT8A WNT9B XCL2

Column: pgen.1009713.s053.xlsx-S20_Table-Unnamed_2
Caption: **S20 Table**  Potential drug targets mapped to multi-trait profiles for the Metabolism, Immunity, Cardiovascular phenotype set.(XLSX)  Click here for additional data file
Genes (1007): ABCA1 ABCB11 ABCB4 ABCB8 ABCC3 ABCG1 ACACA ACHE ACP2 ACP5 ACVR1 ADAM28 ADAM9 ADAMTS1 ADAMTS13 ADAMTS7 ADAMTS8 ADAMTSL3 ADAMTSL4 ADCY5 ADK ADM ADORA1 ADORA2A ADRA1A ADRA2B ADRB2 AKR1B1 AKR1C3 AKT3 ALCAM ALDH1A1 ALDH1A2 ALDH2 ALDH5A1 ALDH7A1 ALOX12 ALOX15 ALOX5 ALPL AMD1 ANG ANGPTL3 ANGPTL4 ANKK1 ANTXR2 ANXA1 ANXA2 AOC1 APH1A APOA1 APOA4 APOA5 APOB APOBEC3A APOC1 APOC2 APOC3 APOE ARNT ARTN ASGR1 ASPN ATG4C ATIC ATP1B2 ATP2A1 ATP2B4 ATP7B ATRAID AXIN2 BAMBI BCAM BCAT1 BCL2 BCL2L2 BGLAP BIRC2 BLK BMP2K BMP3 BMP6 BMP8A BMPR2 BMX BPI BRCA1 BTLA BTN1A1 BTN3A1 BTN3A2 BTN3A3 C1QB C4BPA C5 C7 CA11 CA14 CA2 CA4 CA6 CACNA1A CACNA1C CACNA1D CACNA1E CACNA1I CACNA1S CACNA2D2 CACNB1 CACNB2 CACNB3 CAD CAMK2A CAMK2B CAMK2D CAMK2G CAMK4 CAMKV CAPNS1 CARM1 CASP1 CASQ2 CATSPER2 CCL1 CCL11 CCL13 CCL19 CCL2 CCL21 CCL7 CCL8 CCND2 CCNE2 CCR1 CCR2 CCR3 CCR5 CCR6 CCRL2 CD14 CD151 CD164 CD19 CD22 CD244 CD248 CD27 CD274 CD28 CD300A CD300LB CD300LG CD34 CD38 CD40 CD46 CD53 CD55 CD58 CD6 CD68 CD69 CD7 CD72 CD74 CD79A CD79B CD83 CD8A CD93 CD96 CD99 CDC25C CDC42 CDH1 CDH13 CDK11A CDK12 CDK19 CDK20 CDK5R1 CDK6 CDKN1A CEACAM1 CEACAM16 CELSR2 CELSR3 CES3 CES4A CETP CFH CFI CGA CHADL CHI3L1 CHRM4 CHRNA10 CHRNA2 CHRNA3 CHRNA5 CHRNB1 CHRNB4 CHST10 CHST12 CHST8 CHSY1 CHUK CILP2 CLK2 CLU CNTN4 CNTNAP3 COCH COL10A1 COL17A1 COL19A1 COL4A1 COL4A2 COL7A1 COLEC10 COLQ CPA5 CR1 CR1L CR2 CRB1 CRHR1 CRISPLD2 CRY2 CSF2 CSF3 CST6 CST7 CTLA4 CTRL CTSA CTSB CTSF CTSG CTSH CTSK CTSS CTSW CX3CR1 CXCL10 CXCL12 CXCL5 CXCL8 CXCL9 CXCR1 CXCR2 CXCR5 CYB5R3 CYP17A1 CYP1B1 CYP20A1 CYP26A1 CYP26C1 CYP27A1 CYP2D6 CYP2S1 CYP2W1 CYP46A1 CYP4F22 CYP4F3 CYP7A1 DAG1 DAGLA DCLK3 DCPS DDO DHH DHODH DHRS13 DHRS3 DHRS4 DHRS9 DLD DNMT3A DPEP2 DPEP3 DPP4 DPYD DRD2 DUSP3 DYRK1B EBPL ECM1 ECM2 EDN3 EDNRA EFEMP2 EFNA1 EFNA4 EFNA5 EFTUD2 EGF EIF4A1 ELOVL3 EMILIN3 ENPEP EP300 EPDR1 EPHA1 EPHA10 EPHA3 EPHA4 EPHB4 EPHX1 EPHX2 EPO ERBB2 ERBB4 ERN2 ERP29 ESAM ESR1 ESR2 F12 F13A1 F2 F5 FAM3C FBLN5 FBLN7 FBP1 FCER2 FCGR1A FCGR2A FCGR2B FCGR3A FCGR3B FCRL1 FCRL5 FCRLA FDFT1 FDPS FEN1 FES FGF17 FGF21 FGF5 FGF8 FGL1 FGR FKBP10 FKBP11 FKBP6 FKBP7 FKBP8 FLRT2 FMO1 FN1 FNTB FOLH1 FOS FRK FURIN FYN FZD9 GABBR1 GALC GALK1 GALNT2 GBA1 GCK GDF1 GDF15 GDF7 GFER GFOD2 GFPT1 GFRA3 GGCX GGT5 GHRL GLP1R GLRA1 GNLY GPER1 GPLD1 GPR146 GPR162 GPR19 GPR25 GPR35 GPR62 GPR65 GPX1 GPX4 GPX5 GPX6 GRIN2A GRK6 GRM3 GRM5 GRN GSN GSTM1 GSTM4 GSTO1 GSTO2 GSTT1 GUCY1A1 GUCY1B1 GUSB GYPC GZMA GZMB GZMH GZMK H1-1 H1-2 H1-4 H1-5 H3-3B H3C1 H3C10 H3C11 H3C12 H3C13 H3C2 H3C4 H3C6 H4C1 H4C11 H4C12 H4C13 H4C2 H4C3 H4C4 H4C5 H4C6 H4C8 H4C9 HAPLN3 HAPLN4 HBEGF HCAR1 HCAR3 HCK HCN3 HCN4 HCRT HDAC5 HDAC9 HFE HIPK1 HIPK2 HIPK3 HKDC1 HMGCR HMOX1 HNF4A HP HS3ST1 HSD17B1 HSD17B11 HSPD1 HSPG2 HTRA1 HYAL1 HYAL2 HYAL3 IARS1 ICAM1 ICAM2 ICAM3 ICAM4 ICOS ICOSLG IDO1 IFIT1 IFNG IFNGR2 IGF1 IGF1R IGF2R IGFBP2 IGFBP4 IK IL10 IL11RA IL12B IL12RB2 IL13 IL15RA IL18BP IL18R1 IL18RAP IL19 IL1B IL1R1 IL1R2 IL1RAP IL1RN IL2 IL20 IL20RB IL21 IL25 IL26 IL27 IL2RB IL2RG IL3 IL33 IL33R IL36R IL4 IL4R IL5 IL6R IMPDH2 INHBC INHBE INSL4 INSL6 ITGA2B ITGA4 ITGA5 ITGA9 ITGAL ITGB3 ITGB5 ITIH1 ITIH3 ITIH4 ITK ITLN1 ITPR1 ITPR2 ITPR3 JAG1 JAK2 JAM3 JAML JCHAIN JUN KARS1 KCND3 KCNH2 KCNH3 KCNH4 KCNH8 KCNJ1 KCNJ10 KCNJ13 KCNJ15 KCNJ2 KCNJ5 KCNK5 KCNMA1 KCNN2 KCNN3 KCNQ1 KDM1B KDM2A KDM4A KEAP1 KHK KISS1R KLHL12 KLHL22 KLHL3 KLHL38 KLHL5 KLHL8 KLRB1 KLRC1 KMO KYNU LACRT LACTB LAG3 LAIR1 LAMA5 LAMB1 LAMB2 LAMC1 LAMC3 LAP3 LCAT LDHB LDLR LGALS1 LGALS3BP LIF LILRA3 LILRA4 LILRA5 LILRB2 LILRB5 LIMK2 LIPA LIPC LIPG LMCD1 LMNA LMTK2 LMTK3 LNPEP LPA LPAR2 LPAR5 LPL LRP1 LRRC55 LRRK2 LRRN3 LTB4R LTBP3 LTF LY9 LYG1 LYZ MAP3K1 MAP3K11 MAP3K8 MAP4K1 MAPK10 MAPK14 MAPK3 MAPKAPK3 MAPKAPK5 MAPT MARK3 MARK4 MAS1 MAS1L MAST2 MAT1A MCHR1 MCL1 MCOLN3 MDK MDM2 ME1 MFGE8 MGLL MIP MLKL MLN MLX MME MMP13 MMP24 MMP9 MMRN1 MPZ MS4A1 MST1 MST1R MTAP MTNR1B MUC1 MUC3A MYH6 MYH7 MYLK NAGA NAGLU NAT1 NAT2 NCAM1 NCAN NDFIP1 NECTIN2 NEGR1 NEK4 NELL2 NENF NFKB1 NFKBIA NISCH NLGN2 NMB NMT1 NMUR2 NOD2 NOS3 NOTCH1 NPC1L1 NR0B2 NR1D2 NR1H3 NR3C1 NR3C2 NR4A2 NR5A2 NRBP1 NRG1 NT5E NUAK1 OAS1 OBP2B OBSCN ODC1 OGA OGN OLFML3 OMD OPRL1 OR11A1 OR14J1 OR2H1 OR2H2 OR4A16 OR4C16 OR5AS1 OR8H3 OSM OXER1 OXTR P2RX3 P2RY12 P2RY13 P2RY14 P4HA1 P4HTM PARM1 PARP1 PARP2 PARP3 PASK PCDHA2 PCOLCE PCSK6 PCSK7 PCSK9 PDCD1LG2 PDE1B PDE4A PDE4B PDE5A PDE7B PDGFB PDGFC PDGFD PEAK1 PF4V1 PGD PGLYRP1 PGLYRP2 PHOSPHO1 PI16 PI3 PIK3C2B PIK3CB PIK3R1 PIM3 PIN1 PIP5K1A PKD2L1 PKD2L2 PKLR PKN2 PLA2G15 PLA2G2E PLAU PLBD1 PLD1 PLG PLGLB1 PLTP PLXNB1 PMP22 PNMT PNOC POLB PPARD PPARG PPBP PPIA PPIL1 PPIL2 PPIL3 PRF1 PRG2 PRKAA1 PRKCA PRKCB PRKCD PRKDC PROC PROK2 PROS1 PRSS33 PSEN1 PSKH1 PSMA4 PSMA5 PSMA6 PSMB10 PSMB3 PSMG3 PTGDS PTGER4 PTGFRN PTGS1 PTGS2 PTK2 PTK2B PTN PTPN11 PTPN2 PTPN22 PTPRF PTPRJ PVR QPCT QSOX2 RAF1 RAMP2 RAMP3 RARG RBBP9 RCE1 RELA REV3L RHCE RHD RIPK2 RNASET2 RORA RORC RPS6KA1 RPS6KA2 RPS6KA5 RPS6KB2 RRM2 RSPO3 S100B S1PR5 SBK1 SCARB1 SCD SCGB1D2 SCGN SCN10A SCN2B SCUBE2 SCUBE3 SDC2 SECTM1 SELE SELENOS SELL SELP SELPLG SEMA3F SEMA3G SERPINE2 SERPINF1 SERPING1 SEZ6L2 SFN SFRP4 SFTPD SGK1 SHBG SIAE SIDT2 SIGLEC5 SIGLEC6 SIK3 SIRPG SIRT1 SLC12A3 SLC12A4 SLC12A5 SLC12A6 SLC12A9 SLC19A1 SLC22A1 SLC22A10 SLC22A16 SLC22A17 SLC22A2 SLC22A24 SLC22A25 SLC22A3 SLC22A4 SLC22A5 SLC22A8 SLC22A9 SLC28A1 SLC29A1 SLC29A2 SLC2A4 SLC40A1 SLC5A3 SLC5A6 SLC6A13 SLC6A7 SLC7A8 SLIT3 SLK SLPI SMAD3 SMPDL3A SOD2 SOST SPARC SPINT1 SPN SPOCK1 SQLE SRC SREBF2 SRPK1 SRPK2 SSR1 ST3GAL3 ST3GAL4 STAT1 STAT3 STAT5A STAT6 STK39 SULT1A1 SULT1A2 SULT1A3 SV2A TAOK2 TAPBPL TBXAS1 TCN1 TFPI2 TGFBR3 TGM2 TGM3 THBS3 THRA THRB TIMP4 TKT TLN1 TLR5 TLR6 TLR9 TM4SF1 TMED1 TNC TNFRSF11B TNFRSF12A TNFRSF13B TNFRSF13C TNFRSF14 TNFRSF17 TNFRSF25 TNFRSF6B TNFRSF9 TNFSF11 TNFSF12 TNFSF13 TNFSF13B TNFSF15 TNFSF4 TNFSF8 TNIK TNKS TNNC1 TNR TOP1 TPMT TREM1 TRPC1 TSLP TSSK6 TTN TUBA1A TUBA1B TUBA1C TUBA8 TUBB6 TUBG1 TUBG2 TXK TXNDC12 TYK2 UCN UCN2 ULBP2 ULK1 UPP1 UTS2 VAMP1 VAMP8 VCAN VCL VIM VKORC1L1 VRK2 VSIG2 VWF WEE1 WNK4 WNT1 WNT10B WNT16 WNT2B WNT3 WNT5B WNT8A WNT9B XCL2
